Source: Rummagene, which extracts columns of genes from supplementary tables. Genes are given as human symbols even where the study used another organism, and not in the table's order.

Genes (1409): UGGT1 PLEKHA1 OTOA C2orf69 MLLT1 HMCN1 DLG3 MYLK GRIN2B OR14I1 SLC17A2 TPR ZNF880 FAM81A H2AC16 RGS9BP UBE2G2 CFTR SH3RF3 IGSF9B ACSL1 SCN5A YTHDF1 TTK UQCRB FAHD2B RHPN2 MOG NECTIN4 GALR1 CSDE1 ELAC2 NAPA TIAM1 DSP ENGASE PHYHD1 FASTKD3 PCSK4 CLEC18B RMDN2 THUMPD1 SIRPB1 RASAL3 GLRB ARIH2 PTGES3 ZNF24 MANEAL PSEN2 CNTN6 CACYBP LRP4 TNFRSF12A NCAN MXRA5 GPR65 ORC1 TDRD1 PTAFR SH3YL1 JAK3 ABCC1 PTPRH FOXL2NB CSTF2 ZBTB38 CASTOR1 FAM117B SLC26A4 PIK3CD ZNF816 SORL1 CC2D2A NELL2 AKAP12 SLC12A4 CDHR2 EDC3 TK2 RALGAPB TIGD6 NOS3 ADAMTSL1 MPDZ PCDH7 MKRN3 IGSF1 TMSB15A OPLAH AMOTL1 SMOX KNG1 MTCL3 VPS13C DQX1 COL20A1 POLR3H CCDC88B HEATR5A CLASRP TAP2 CSPP1 SSBP3 CBLN3 MIMS2 TENM4 RAB41 BIRC6 TNXB FXR2 PERP PPP1R14D C11orf87 ZNHIT6 DDX60 CYP1B1 EHHADH CHD1L CFAP74 HABP4 CLCN2 RHPN1 TUBB GPRC5A BCL2L11 LARP7 TBC1D14 KRAS NCBP1 ACOT7 CABLES2 BCAM SP8 DCAF4L2 EPOP BTN3A1 RCOR3 MYH1 SEPTIN3 SORCS3 SLC38A4 WWOX HECTD3 UPF1 SAGE1 ARHGAP4 OR8G1 MYORG LRP5 HEG1 CEP68 RAD23B PIAS3 ST7L MUC1 OR4D1 BMPR1A AKT1 DYNC1H1 NLRP2 NCAM1 OR5I1 UAP1L1 CDX2 EML5 LCORL USP48 TMEM26 CUL1 FAM171B LRBA GBE1 ADAMTS19 SMC5 TNFRSF10B KRTAP19-3 TEP1 GPR15 FNIP1 PPIG DNAAF5 THNSL1 EIF2AK1 CDKN1B PKHD1L1 PBRM1 NDOR1 ZNF618 PRPF8 SLC6A16 CDC37L1 DNAH7 AGPAT4 USP47 KIF15 FUCA1 CCDC27 UBR7 NR2C2 FLAD1 C2orf81 NDUFS1 OGA TBC1D8 MSL3B TMEM132D C18orf54 HTR1E GPR161 TSSK6 TLE3 PIF1 HPS6 H1-7 PHF8 FRAS1 THOC1 WNT2 NFASC ZBED11 SDR42E1 CLIC4 ATXN7L3B MTMR14 ARHGAP15 COBL PLG ZFC3H1 IDS CAMKK2 SIRT4 FBLN2 PLA2G4D CELSR2 INVS OSGEP GOLGA6C NMUR1 TMEM108 TMEM117 DERA TFEB LMNB2 TSHZ3 COL4A1 IVD GTF3C6 S100A7A GLG1 HACE1 ZBTB8B LGI2 CDH23 FLOT2 ZNF831 LMTK1 MARCHF10 CHPF2 SRP19 STIM1 C9orf72 PAPLN NICN1 ORC5 LSG1 NUP85 BPIFC CHRDL1 POU2F1 FANCC TRAPPC6B PGC OR4A5 FBXO17 GNL1 CTTNBP2NL SYNPO2 TCHH NDUFA10 ALKBH4 BMX NKAIN1 PLEKHG2 USP9X KIF13B SSTR4 TSEN34 MERTK ULK3 POLB ZNF689 MYH7 PABPC5 NSUN7 ARRB2 ABCD2 PANX2 ABCA13 LMOD1 TSPYL1 SPIRE1 LRP2BP PPP1R26 EVC2 ROR1 CFH GLRA3 ZNF296 BHLHE40 VWF PRMT7 IKZF1 WNT11 DNAH10 ESYT3 LAMA3 SPTB HR HAS2 PHIP CENPE SLC39A11 MYO10 SMAD5 THUMPD3 TMEM8B HELZ2 GANC COL6A1 TNFAIP8 BPTF HJURP ACE PNRC1 FILIP1 ERMP1 DYSF PLCG2 KIF13A ADORA3 BBX UBASH3A FOXO3 ADARB1 CNN2 ZNF574 CTU2 MPHOSPH9 FOXN1 THRA ZNF367 IL1RAPL1 CDH17 PA2G4 PIK3C2B RBM33 PCBP1 IFRD2 CRB2 INCENP ADAM8 AHRR CPXM1 OSBPL5 DOCK3 ONECUT2 TAPT1 AKAP8L ADAMTS12 AMER3 FAM161A SNED1 TRPM6 HIPK2 NLRP11 CREB1 TDRD9 PGAP4 PIK3CG UGT1A8 SPMIP7 COL13A1 TGFB3 NSD2 LPAR1 BRF1 SYP NONO EFCC1 OR6P1 ANKRD54 TRMT1 CDC42BPG SNX15 MYO15B THRB MYBPC3 RPS5 DUSP29 NDUFAF7 SAP30 ARHGEF1 ZNF704 PDE1C RETREG2 PRKDC PNMA2 SPATA13 SLC9A5 ZRANB1 DDX55 SUMF1 DUOXA1 AURKAIP1 PNMA5 SLC31A1 IL31 TRIM77 SPTBN5 CLOCK KRT31 SPTBN4 FBXL4 CDK17 ZNF350 DYRK1B SEMA3A SMC2 CHM EMSY RPS6KB1 SLC18A2 VPS33B CAPZA2 CASP10 OR8I2 VAMP7 EML3 CCNK ATXN7L1 KIAA1614 RBM12B CLK4 SARDH DMXL1 DNAH6 HRH2 OPRM1 FAM13A NRBP2 PHC3 EFNB2 RAB17 TCF20 CMYA5 MTA1 NPRL3 ASXL2 BOD1 NPAS2 MED13L ZFP3 ZNF416 RAB40C UBE2E3 ITGA8 ZNF699 COL4A5 ANO3 TMEM270 NR2F1 SACK1G SS18 ITPR2 PCDHGB2 TMEM74 BCAT2 FRMD4B CDKL5 SERPINA12 CNTD1 CYP2D7 ZNF626 MTUS1 XPO1 XIRP2 GRIN2A CCDC137 SLX4 CD248 VPS13D SPOCK2 EGLN2 CFAP65 ALPL DBI RASGRP4 PLIN3 VCL KCNJ2 MRPL32 WDR74 SIN3B RAI1 FSTL1 GLIS1 NDNF BCR ELMO3 SCN1B ZSWIM5 MAP1A GXYLT1 UTP4 CDC42SE2 WDR53 SREBF2 NAIF1 FAM181B PDCL3 STK11IP ZKSCAN1 PCLO KCNJ12 DENND1B IFT140 PABIR3 TPH1 IGSF5 SYNJ2 LYRM7 GTF3A CEACAM18 CRISPLD2 GABRA3 COG6 BCOR ROR2 CASKIN2 PCDH10 ZNF445 IKBKB CEP350 BUB1 PIN4 KIF21B FBXO3 IL36RN DEFB129 GABRR1 OR6K2 PGM1 CACNA2D2 STAT1 MVP HABP2 TRAK2 PRRC2C SETD2 KRT32 RANGAP1 HNF1A MPPE1 SNIP1 SLC18B1 QRICH2 CCDC171 PTPN11 NIPAL3 UNC80 ZDHHC12 SYNE4 BTG3 SULT4A1 HIVEP2 CDC42BPB PLVAP MGAT3 CCDC172 GAK ADGRA2 SLC10A2 TRPC7 EPS8 CTNNB1 CHRM5 WWTR1 PDCD1LG2 RBBP7 DLGAP3 NPHP4 PRPS2 OXSR1 MYO9B IL36R ZAP70 STK26 PCF11 SORBS3 PURB PACRG FIGN SEMA6B RHOT2 PRMT2 CLXN CDO1 NLRP8 SLC1A2 RFWD3 NFE2 IFI44 COMTD1 QRICH1 TSHZ1 TMEM63A KLF12 KRT14 LMBR1 AEBP1 SERP2 SPATA31F1 MUC16 NAT10 CDC42EP2 PHYHIP FLG2 TMEM45A AFG3L2 PRSS12 TMEM255A ARHGAP35 ALKBH6 TRPM1 APC TAF1 COL6A2 ECE1 IPCEF1 BMP15 CITED1 FAM47C MT1G ZPR1 NCOR1 ZNF791 ZCCHC3 GSTA2 PLXND1 CNGB1 FAM90A1 NAV3 ZKSCAN2 CSNK1D AP4S1 TNS3 DNAH11 ZMYND8 VAT1L LAMA4 MYRF ADAMTSL3 ZNF517 MPG SOX9 GAA KIF17 BMP8B MYO15A CNOT3 DPP9 GFRAL IL1B ARHGAP33 TUFM S1PR3 SOX14 SYT7 DGKA ZSCAN10 ZBTB10 DCHS2 WDR11 INTS5 MRPL11 ITIH4 PTCH2 PIK3AP1 ZBED4 ZSCAN22 CYCS ST3GAL4 SLFN5 A1CF ATG9A FASN NPNT KDF1 IFNAR2 MRTFA ACO1 GLDN ZAR1L CIROZ CA10 RYR3 KRT34 CCNF REXO4 TMCC3 TMEM169 SLC4A2 CLDN25 B3GALT1 ZNF346 JPH1 NDUFAF5 KCNJ5 RGS14 LUZP2 PLEC KLK10 EVI5L CABYR EOMES SF3A3 SCRN1 TMEM94 CEMP1 SLC7A9 SLC5A1 IFT70A MIA3 CARM1 MYH3 PLEKHB2 IPO13 NDUFA13 DDR2 ITGB4 VPS35 ENO3 KLF15 IDH3G GSDMC DCUN1D4 TKTL2 GK2 FLT3 GRID1 GPI ZNF530 CCND3 ZFHX3 IBSP LPA LENG8 PRRC2B SLC22A9 RHD ST6GALNAC3 IL21R FOXK1 E4F1 PRIM2 PCED1A FBN1 GJB4 OR10S1 RGS3 CKAP4 IFT172 JHY EPS8L1 TNRC18 MAGI2 CNKSR2 ADAM15 PTCH1 TESK2 COL21A1 ZNF547 BNC2 DNAH9 CLEC10A IRF9 RSPH3 ATRNL1 YWHAB EIF2B2 SLC16A13 JADE1 ZNF671 GLB1 SMC4 TDRD6 ASB10 FGD1 EFCAB14 ANKRD6 DVL2 ADAMTS13 POGK SHROOM3 DNAH17 TRIM3 RNF44 ENPP2 FAM193A CES5A HOATZ ZNF596 TMEM72 ZC4H2 SSH2 EPHA4 NPTN MAN1A2 SFTPB KRT37 RIMS3 XRCC5 NADSYN1 FGF4 KIF1A HDAC10 CACNB2 DNAH2 STARD3 ZBED1 ARRDC1 KAT6B KIF20B ITGAL LEPR KCNB2 SCUBE3 CSF1R GCFC2 ARHGAP40 CCDC92 ADGRV1 RUNX1 AP2A1 ALG12 OTOL1 S1PR2 ALDH5A1 LTK SHROOM2 TLK1 CARD8 ZNRF3 PGBD2 GABRQ HOXA1 KLHDC4 KCNH2 DGKG DOCK11 CKM MRPL38 DCAF5 SMARCA1 TMOD4 TSPAN16 PANK4 SMAD9 MLH3 RTCA LYST PARP4 NCOA7 FOXP1 DEGS2 ANAPC4 MFSD8 ZFP14 HEATR4 BAIAP2 MKRN1 PCDH1 MTA2 LRRC30 LY75 SUOX DZIP1 PLXNB3 MIF4GD ABI3 TRPV6 LAG3 GPR83 UGT1A9 CYC1 CCDC88C LARP1 AKAP7 RPA1 SYCE3 PAX5 PCBP3 KRTAP10-12 IKBKG NPLOC4 CHL1 ZNF555 SLC12A8 OR52B6 LPIN2 DLG5 CDCP1 RAB11FIP4 PGM2L1 ZNF609 MMRN1 KATNB1 ADAMTS8 HLA-E CPO FREM3 SF3B2 H3C4 REST TP53 PPP6R3 KCNS2 GNPAT HIRA L3MBTL1 GREB1 ZNF625 KLK14 CDH11 PRDM16 PPIL2 BAP1 SYNE2 CCDC8 NDRG4 ZNF605 CBLB SDF2 ZYG11B MGAT4A PHETA1 LMF2 KAT6A PPM1M MRTFB GPR119 PGM5 SIGLEC1 APBB1 COL14A1 PRM2 HSD17B10 ZNF629 SBF2 TBXT MT1H GNA14 ZC3H14 NACAD ARL15 JARID2 ZNF727 ZNF304 CCR7 LIMD1 ZNF540 TCIRG1 DAB2IP TMED3 PLCD4 TSTD2 PDE4C PON1 HDAC9 CLN5 JAKMIP1 FAM135B EXD3 FAM151A SMG1 TFE3 ZMAT1 GEMIN4 GPS2 CCL21 F8 TMEM225 CYP7B1 FUT3 PLIN4 ANKRD16 RHO ITIH6 B3GNT6 ALDH1B1 GPM6B XIRP1 ZNF862 GRK4 FOXJ2 SRCAP MS4A10 CASP5 AMZ1 ANK3 ADAMTS17 NFATC1 GABRA5 NDST4 TMEM267 FBXL3 RGS11 CNTN5 TTC21B FRMPD1 PZP URB1 CYB561D1 POC1B ASTL LPAR6 ZNF236 ANKZF1 NALF2 GNA11 STARD8 RBP3 IFT122 GYS2 KCTD11 HACL1 GSTT1 KCNH3 SNX2 LYAR RNF40 RNASEH2C DMD SMARCC2 BCAN ZSCAN31 PKHD1 TFRC EXOSC10 STX1B DPYSL2 LRP1B MTCH2 EPG5 SSRP1 BAIAP3 PLEKHG1 ZNF324 TOGARAM1 CD84 AP1G2 ACADL SRGAP3 SV2B BCL9 CSMD3 PPM1H GLDC WWP1 RNF186 DPY19L3 COL23A1 NRXN2 ANXA11 INPP5A CABIN1 GPN3 SYNGR3 SPATA20 FABP4 AMBP PPIP5K1 FREM1 IP6K1 CENPT GPR17 PRKN FN3K SUGP1 NLRC5 CCNE1 ALPK2 CNTROB MGAT4C TTN SCRT1 HAUS3 EFNA4 EIF2S2 LNX2 UGT2A1 CREBBP ASPA UBE3C DOCK4 TMEM170A SRPX LRP10 RNF170 ABCC3 MYH7B GID4 GYG2 SHTN1 HPSE2 OXNAD1 EPHA2 TEX11 B4GALNT4 WT1 IRGQ BTNL8 CES4A UBXN10 PLXNA4 CORO6 LIPT1 KRTAP9-9 ZDHHC15 BEST1 PARP6 AKAP5 ADAM21 IL20RB MID2 RNF187 FAHD1 NWD1 CPM CELSR1 ZNF492 FGFR2 ADAT1 PCDHA7 SLCO2B1 SCAF8 SCAP NSF KAZN NEDD9 TMCO4 SEC14L5 FLRT1 MMP2 ZNF716 VPS37B GCNT2 DLC1 KCNIP3 CYP3A5 TBX5 PFKFB2 N4BP2 PPP2R3A ESYT2 DAND5 POU2F2 FLNC SCARA5 OR5AU1 TRPM5 SSH1 IGF1R OR7A17 ASB1 SENP2 MYH14 KCNH5 RANBP9 SLC12A2 SHISA2 USF3 XCL1 KRT13 MAPKBP1 CLIC3 USP4 BAG1 TEAD4 GALNT16 RGS8 WHRN CD93 TRPV3 TULP1 CTTNBP2 ZNF578 EPC2 P4HA1 HAS3 LOXL2 CASP1 AKNAD1 IMPDH2 RTTN ATP10A PCDHB13 BSN NDFIP1 BEND3 ADD1 KCTD19 CAPZA3 ZBTB37 PDK1 RELN KIAA0930 DUSP22 AKNA SH3GL2 CUL4B PDE4D SAMD4A DCTN1 CRKL IL26 PCDHGA2 F3 CDHR1 CSMD2 PRICKLE1 ZNF467 SIK2 SLC25A30 COLEC12 NAA25 PRNP BEX1 ZNF502 GLB1L2 GRAMD1C TMEM62 SPEN MAFG UBOX5 NIF3L1 ZNF639 PDE1B ODF2L ZMYM6 SLC22A2 ZGPAT CATSPERG UPF3B ZNF292 MYO6 GUCY2D ATP6V1A ADAMTS3 TRAFD1 SCAND3 FRMD5 SMYD2 MUC5B GRM6 MBOAT7 SYNGR2 PXDN SCN9A ZNF782 PROSER2 UGT8 TRIM60 CHSY1 YOD1 PAM ABL2 PTPRQ TNRC6A SLC11A2 KLHL32 NOBOX ZNF385B GPR63 PI15 TYRO3 TMEM14B DNHD1 ASMT MBTPS2 IL1R1 ZNF425 FAM43B ZNF786 ARID1A PCNX2 KIF21A HEATR1 SLC22A11 ANGPTL2 SGK3 FSIP1 PRDX1 C5orf47 NAV1 SLC24A2 NEU4 NRAS SLC25A39 ART5 MCM3 MAPRE2 SESTD1 CLPB CSRNP1 NT5C2 EGLN1 SLC6A3 TBC1D9 SCN4A BRPF3 DSTN PLA2G4F SP3 SLITRK2 ERCC6L2 PLXDC1 WDR37 PHC2 SRI COL1A2 XKRX NFATC3 NETO1 TSGA10IP MAP1B OR10W1 ATF7 FNTA ABCC5 RRP8 DNAJC27 FAT3 ANO8 ADD3 MCTS1 PYGB TBKBP1 IRF8 DNAH3 PDLIM3 RASGRP2 DZIP3 FTSJ3 MYOM2 POGLUT2 CAD SLC16A11 MICALL1 NUP54 NR1H4 EYS AKAP6 LRRK2 RNF213 TRIOBP AKR1A1 FRZB TMEM231 UTRN FKTN PIANP SSTR1 RYR1 TTL PCDH20 TBX22 CARMIL1 PAFAH2 EZH2 VIPR2 CTPS2 DPY19L4 APLF PEX13 STAG2 VANGL2 ZNF404 GML TLN2 HSDL1 NBR1 RP1L1 KSR2 ARF3 AARD INMT EGF NISCH NUDT16 SLC14A1 CATSPERB ARMC5 BTAF1 PSD4 ABCA3 RHOB GRK6
Column: 41467_2025_64190_MOESM3_ESM.xlsx-SuppData4_SNVINDEL-Unnamed_4

Genes (38): SETD2 PRDM16 AHRR CDKN1B CREBBP NFE2 APC SMARCA1 ETV6 PIK3CD SREBF2 PAX5 WT1 DZIP3 H3C4 DAB2IP KAT6B PRPS2 IKZF1 NR3C1 KRAS CTNNB1 TP53 WNT11 VPREB1 NRAS CCND3 CSF1R SMYD2 FLT3 PTPN11 CDKN1A PIK3C2B NSD2 POU2F2 NT5C2 CCNK ORC1
Column: 41467_2025_64190_MOESM3_ESM.xlsx-SuppData7_PathwayAnalysis-Supplementary_Data_7_Enriched_pathways_at_relapse

Genes (226): NT5C2 CDH11 TMEFF2 NOS1 SREBF2 MAPK15 MYO9B ZNF205 ZSCAN10 PPP1R9A RARA FAM81A ADAMTS3 ATP2B3 PPP1CB AKNAD1 MAST4 PTPN11 NCAM1 ARHGAP4 ACSL1 CMYA5 CREB3L3 STAG2 SLX4 ARHGEF6 HABP2 LOXHD1 GPR63 PCBP1 KMT2A ZNF782 PIK3R1 NEDD9 ABL2 XIRP2 CDHR2 FILIP1 EMX1 ADAMTS8 EFCAB14 LRP3 ABI3 INMT CATSPERG H1-7 S100A7A THRA GALNT16 DNAH6 POU3F4 SLC26A2 RPS6KB1 WWC1 TMEM14B MYH11 CSNK1D PRPS2 GSDME TTN BTAF1 PIK3C2B UTP4 CLK4 ELAC2 ZNF335 NF1 SSRP1 RAPGEF1 CDKN1B SUOX FUT9 KAZN CYP7B1 DEFB129 MLLT1 SPI1 SEPTIN3 RSPH3 REST NUDT1 DNAAF5 KRAS UBR7 KDF1 UPP2 CLVS2 CCP110 POLB EIF2S2 KIAA1614 KCTD11 CYP3A5 PLEKHA1 RYR2 DDX60 ATP11C SMAD9 CASP5 STARD8 DYRK1B ASXL2 SHISA2 CFAP65 TRAPPC6B MYO15A CREBBP CALCRL DPY19L3 ST3GAL4 HMCN1 PLEKHG2 TEX15 AAK1 ABCB4 FRMPD1 ZNF652 NUP54 DNAH11 ASB1 INPP5A EPHA2 PTX3 COL21A1 FAM151A FAT4 SEZ6L2 LRP1B PTPRT IGSF1 CKAP4 ZNF629 SMAD5 GLRB RYR1 ARID1A CALHM2 ENSA HLA-E PGC GRIP1 WARS1 ENO3 NPAS3 PEPD SLITRK2 PTPRH DZIP3 CHST5 NR2F1 MTMR14 KDM5D FLT3 PHYHIP PAX5 TFRC PCDH7 ITGA8 IRF4 APLP2 KRT26 CCDC27 FAM90A1 CDH6 DUOXA1 TBX15 KLF12 SH3YL1 HESX1 CDHR1 CNOT3 PSG6 DENND3 HELZ RNF213 LRAT STK11IP RORA TYRO3 SLC10A2 TP53 SLC12A2 GANC PEX13 SENP2 ST8SIA3 LRRC4C IL31 SLC25A30 ZNF292 SLC7A14 EGFR PIK3CA PLXNA4 ZNF793 IL36RN FDCSP NRAS NFE2 TRIM3 NFASC AARD DCAF4L2 EPG5 MPP2 PRICKLE1 CSMD3 ALKBH4 ARRDC1 NDUFA10 SESTD1 GID4 UBE3C KLHL32 CASP10 TNFRSF10B KAT6B ST6GALNAC3 PHKA1 SYNE4 NLRP12 GPR17 FTSJ3 ADD3 CSDE1 OR5I1
Column: 41467_2025_64190_MOESM3_ESM.xlsx-SuppData13_CoverageTargetSeq-Unnamed_10; 41467_2025_64190_MOESM3_ESM.xlsx-SuppData16_Primers-Unnamed_4

Genes (228): EMX1 RYR2 NR2F1 TEX15 MPP2 ZNF652 EPHA2 PRICKLE1 FDCSP CDH19 AKNAD1 TTN CDH6 COL21A1 SLC7A14 WARS1 ATP2B3 LRAT DEFB129 IL36RN IRF4 CHST5 HELZ ZNF292 FAM90A1 CASP10 KMT2A TMEFF2 ZNF793 ENO3 SEZ6L2 KRT26 DUOXA1 PLEKHA1 RARA ARHGAP4 ZNF629 PTPN11 TP53 RPS6KB1 TFRC SLX4 ABI3 ELAC2 CALCRL FILIP1 PHKA1 ZSCAN10 NLRP12 MAST4 SREBF2 CLVS2 SENP2 CNOT3 TRIM3 ARHGEF6 ALKBH4 LRP1B EPG5 MAPK15 PPP1R9A SLC12A2 SHISA2 SSRP1 CKAP4 CLK4 S100A7A KLF12 NUP54 CDH11 DNAH6 GANC SYNE4 FUT9 WWC1 CYP3A5 ADAMTS3 PEX13 CATSPERG ENSA PHYHIP KIAA1614 TRAPPC6B UPP2 SEPTIN3 INPP5A CCP110 EGFR POLB CREBBP CDHR1 TYRO3 PTPRT MCRS1 ARRDC1 ST3GAL4 APLP2 PIK3CA HMCN1 PGC UBE3C DENND3 SUOX HESX1 REST ABL2 FAM151A CASP5 ADD3 ZNF782 EIF2S2 CSDE1 NPAS3 ABCB4 ACSL1 PPM1H GID4 SLITRK2 GRIP1 ZNF205 NFE2 ASB1 ZFTRAF1 H1-7 TNFRSF10B BTAF1 KAZN NT5C2 PRPS2 HLA-E IGSF1 SH3YL1 SLC10A2 PTX3 EFCAB14 MYH11 LRRC4C AARD STAG2 MLLT1 PIK3C2B FRMPD1 GPR63 LRP3 CALHM2 FLT3 PLEKHG2 IL31 MTMR14 H4C7 PPP1CB NCAM1 RAPGEF1 MYO15A PTPRH NF1 GSDME ZFYVE28 UTP4 ASXL2 CSMD3 RYR1 ITGA8 DZIP3 TMEM14B CFAP65 KLHL32 CYP7B1 PEPD KRAS PLXNA4 PSG6 GPR17 CREB3L3 KCTD11 STK11IP DCAF4L2 KDF1 RNF213 ADAMTS8 INMT PIK3R1 POU3F4 NRAS FAT4 PCDH7 KDM5D DDX60 THRA ZNF335 GLRB DNAAF5 SMAD9 NEDD9 RORA STARD8 SMAD5 ST8SIA3 NDUFA10 PCBP1 CSNK1D RSPH3 ATP11C DYRK1B NOS1 PAX5 CMYA5 KAT6B TBX15 SPI1 SLC26A2 TBX10 FTSJ3 GALNT16 AAK1 MYO9B GMPR SESTD1 ARID1A OR5I1 DPY19L3 SLC25A30 ST6GALNAC3 DNAH11 FAM81A NFASC LOXHD1 CCDC27
Column: 41467_2025_64190_MOESM6_ESM.xlsx-Suppfig16b-GeneName

Paper: PMC12508131
